Source: Rummagene, which extracts columns of genes from supplementary tables. Genes are given as human symbols even where the study used another organism, and not in the table's order.

Genes (36): SEPTIN11 CD244 USP6NL SLC9B2 UBA2 C1QC RPRD1B IGFL3 KNCN ILRUN FTHL17 TPD52 TRMT5 NR2F2 DNAJC1 MED8 PRPH2 XPO1 ACOT4 TIMM50 HRAS TMBIM4 C1GALT1 GPR21 ARL8B GREM2 TMEM184B CDH24 TCAIM COX4I2 B3GNT8 BCL6 AKIRIN2 TMEM143 TPK1 DPP8
Column: v1.xml-Table_1-Unnamed_0

Genes (28): TMBIM4 MED8 DNAJC1 RPRD1B DPP8 UBA2 KNCN C1GALT1 COX4I2 ARL8B TPK1 NR2F2 USP6NL GREM2 SLC9B2 TMEM184B ACOT4 GPR21 BCL6 XPO1 TMEM143 CDH24 C1QC SEPTIN11 B3GNT8 HRAS TCAIM TRMT5
Column: v1.xml-Table_2-Unnamed_0

Genes (9): BRD2 KRAS CDC27 KNCN APC TP53 PIK3CA SMAD2 TMEM184B
Column: v1.xml-Table_4-Association_between_gene_mutation_status_and_global_genetic_ancestry

Paper: PMC12234169
